Paper: PMC2546378
Source: Rummagene, which extracts columns of genes from supplementary tables. Genes are given as human symbols even where the study used another organism, and not in the table's order.

Column: 1479-5876-6-44-S3.xls-CAInfo-Gene_Symbol
Caption: hundred percent predicted. Using the feature selection methods described in Methods section, we identified **3**  Additional file 3Detailed probe information of thirty candidate biomarkers. The probe information comes from the original microarray probe set  Click here for file
Genes (27): ABLIM1, TNFSF10, LCK, MRPS27, CD86, KPNB1, SMARCA4, TTLL1, EMC9, KLRK1, HSD17B8, TUFT1, NT5C2, SH2B3, CYFIP2, ZC2HC1A, SPATS2L, TESPA1, HSPA9, EIF3F, KDM1A, MARCKS, TLE2, RBMX, PARP1, HTRA2, RPL4
